Paper: PMC12215933
Gene lists read by software from the paper's tables and supplementary files (Rummagene). Names were converted to human gene symbols, whatever the organism studied; row order is not kept.

Column: 43856_2025_958_MOESM1_ESM.pdf-16-Unnamed_1
Genes (5): IDH2, CCNE1, PAX8, MAP3K1, NRG1

Column: 43856_2025_958_MOESM2_ESM.docx-9-Genes_for_IMS8
Genes (36): PRF1, SRSF7, ARHGAP8, PPP1R2, ABT1, LIME1, GADD45A, FLT3LG, PRR5, GZMM, HAUS3, ZNF91, TMC6, APBA2, CDKN2AIP, PF4, ZEB1, TBCC, KLF9, ZNF609, SLC16A7, CD8A, VAMP2, CD8B, TMEM259, CAMLG, TLE5, ZFP36L2, LEPROTL1, KAT6A, ZNF22, TSC22D3, RBM3, THUMPD1, DNAJB1, SF1

Column: 43856_2025_958_MOESM2_ESM.docx-9-Genes_for_IMS16
Genes (13): TRA, DDX17, EZR, MEFV, CCR2, TBC1D5, AKT3, GDPD5, LTK, TBCD, EWSR1, FLI1, NFATC4

Column: 43856_2025_958_MOESM2_ESM.docx-9-Genes_for_IMS26
Genes (13): IFI44, OAS1, OAS2, OASL, RSAD2, ISG15, HERC6, OAS3, IFI27, IFIT1, IFIT3, IFI44L, MX1

Column: 43856_2025_958_MOESM4_ESM.xlsx-eQS-Unnamed_2
Genes (557): FAT1, SFRP1, FOXN4, STAT5B, ANKRD26, MAPK1, RPS15, RYBP, ATF1, ERC1, USP8, MAP2K4, RNASEH2A, CREB1, KAT7, FGFR4, PAK5, BRIP1, GATA4, NTRK1, DDX41, RAD51B, CYSLTR2, MPL, HSP90AA1, MSH6, SMG1, SETD2, IKBKE, TRIM27, CTDNEP1, DUSP22, HSD3B1, RAC1, HRAS, BAP1, CTLA4, EGFL7, BRAF, MLLT10, FOXO1, NFE2L2, LRP6, BCL2, STAT6, HSD17B2, PGR, MBD6, PMS2, EIF2B1, ZMYM3, LMO2, HMGA1, MLLT3, PPP6C, NUP214, TOP1, DNMT3B, CDH11, FES, FGF3, ARID3B, CHEK1, SMAD2, ONECUT2, FGFR1, ABL1, APC, IRS1, ARID1A, TCL1B, EPHA3, GNB1, SMAD3, RPL5, MAFB, PIK3R1, TET2, ETAA1, CDH2, ASXL2, RIOK2, SPEN, DCUN1D1, TBL1XR1, KLF5, PDGFRB, BCL10, NCSTN, ITPKB, NTRK3, SDHD, BBC3, SUZ12, PDGFB, FRS2, FAS, TP53BP1, INTS6, BRD3, ALK, HNF1A, RECQL, EZH1, CBL, MSI2, TBX3, RAC2, GAB2, ERBB2, VAV2, HIRA, TMEM127, ALDH2, NUF2, PML, FGF2, NRG1, ARID4A, IDH1, CANT1, CCNE1, POT1, FANCA, SESN2, GNAS, INHA, CDKN2B, AGO1, BCL7A, WWTR1, CD79B, CDK4, SPRTN, PDS5B, DNM2, CTCF, TIGAR, HTATIP2, RHEB, ROBO1, NPM1, PTPN13, XRCC2, RANBP2, IRF2, SOS1, DOT1L, EPCAM, TRIB3, RAD17, RPS6KB2, MRE11, YAP1, MYCL, LATS1, FLCN, NRAS, MAP3K7, CD74, EED, SMO, GRB7, BMPR1A, JAK3, SUFU, BRSK1, SP140, FANCF, HLA-B, SQSTM1, IL6ST, SLX4, TAF1, MYO5A, JAK2, TNFAIP3, MLH1, ECSIT, EIF4E, IRF1, INPP4B, MECOM, CRBN, CUL3, PALB2, MYC, EPHB4, KSR2, MCL1, U2AF1, GRIN2A, PAK1, TCF3, MLH3, AXIN2, FANCD2, MSI1, FANCL, ERCC3, NR4A3, ETV6, GNAQ, SMAD4, PRCC, QKI, GABRA6, STAG1, SDHC, KEAP1, MAP3K14, ABL2, MERTK, WRN, ERCC2, RECQL4, FGFR2, PDCD1LG2, B2M, HIF1A, SESN1, LMNA, ERCC1, AURKB, IGF1, MYB, FGF1, MAP3K1, PTPN2, ANKRD11, PLCG1, CD28, PDK1, USP6, ALDH1L2, YY1, CCND3, SETDB2, RB1, TSC1, FGF4, MUTYH, LATS2, FHIT, POU3F2, PAX8, CHEK2, IRF4, TOP2A, MBD4, CARD11, CDH1, SPOP, MGAM, SOCS1, EP300, CTNNA1, PRKN, KDR, CEBPA, SLFN11, KDM5A, SS18, XBP1, DUSP4, ATIC, ZFHX3, PMS1, CIC, KMT2C, BCL9, SGK1, SMC1A, FGF19, SDHB, PPM1D, SHQ1, FYN, LTK, PPP2R2A, AKT1, TCF7L2, CUL4A, CHD2, FBXW7, CYP19A1, INSR, IRF8, RAD51C, MTAP, MN1, CDK12, GNA12, CDK8, RAD51, FLI1, TRAF3, RAD21, RPS6KA4, BLM, SMC3, RNASEH2B, NCOA3, MAX, TET1, CDKN2A, IL7R, ATXN2, FLT1, PMAIP1, TERT, HDAC7, ERBB4, PRPF8, KMT2B, CDKN1A, PSMB2, ERG, PRKACA, PGBD5, MAP2K2, MAP4K4, SESN3, RRAS, RRAGC, CBFB, KMT2A, SPRED1, ACTG1, TSHR, MSH2, KIT, CAD, IGF2, ZNF750, CCND2, PLCG2, CHD4, RUNX1T1, ATRIP, EMSY, ATP6V1B2, NSD2, SDHAF2, IQGAP1, CCND1, SDHA, BACH2, CRKL, HGF, DDX5, RAB35, TNFSF13, RRAS2, TCL1A, HDAC2, CDH4, MKI67, NUP98, CACNA1D, KDM5C, SOCS3, CD58, XPC, NKX2-1, MEF2D, ERRFI1, TYK2, MTHFD2, HOXA11, NQO1, TLX1, FANCE, STAT5A, MYCN, KRAS, ECT2L, FOLH1, MDM2, RASA1, LZTR1, NBN, EGFR, CD79A, DNMT3A, GLI1, ROS1, AKT2, PTPRD, SRC, FH, MTOR, IFNGR1, ERCC5, UCHL1, SMARCB1, KMT2D, PHLPP2, ATXN7, BRCA2, LEF1, BCL2L11, SF3B2, WWP1, CDKN1B, STAT3, FANCG, PBRM1, NKX3-1, LGR5, NF1, XRCC1, DDB2, CMTR2, PTPN14, MAP2K1, IGF1R, MSH3, YES1, DIS3, FGF9, MST1, DICER1, ESCO2, RTEL1, ATM, FLT3, SET, RAD51D, PTPRT, IDH2, ING1, STAT4, TAL1, LCK, ARID5B, LRP1B, POLE, PIK3CA, FUBP1, XPO1, ELK4, CTNNB1, SAMHD1, NF2, PARP1, ARID4B, ERBB3, FSTL1, FGF7, ETV4, ARID1B, PAX3, KLF3, VHL, MAPK3, CYLD, CD274, HDAC1, POLD1, REST, MAL2, AFF4, BAALC, ADHFE1, GPS2, RAF1, ARID3A, EGR1, NT5C2, SOX10, SMYD3, AXIN1, GSK3B, ZFP36L2, BTK, EIF4A2, NTHL1, CBFA2T3, UBR5, CDC42, MST1R, BCL11B, PTEN, ATR, SRP72, PHLPP1, RET, MET, ERCC4, ESR1, ERF, FBXO11, BCL3, BCR, SMARCA4, GREM1, MDM4, GNA11, TSC2, CREBBP, PRKCI, FGF14, PTPRS, TGFBR2, PHF19, SHOC2, RAD50, REV3L, ICOSLG, SF3B1, E2F3, EXT1, ETV1, RIT1, INPPL1, FANCM, BTG1, PPP2R1A, CD276, LYN, BARD1, LMO1, ELL, AURKA, GAB1, CHTF8, PRDM1, PIK3C2B, BRCA1, EP400, RICTOR, AXL, HMGA2, VAV1, TRAF5, NCOR1, SMARCA2, TENT5C, HFE, SETBP1, EWSR1, ACVR1, IRS2, FOLR1, CDK6, SYK, PDGFRA, MEF2B, ARID2, FANCC, CASP8, AKT3, MGA, RUNX1, ASXL1, CTR9
